Gene lists read by software from the paper's tables and supplementary files (Rummagene). Names were converted to human gene symbols, whatever the organism studied; row order is not kept.

Genes (7): MT-CO1, MT-ND3, MT-ND2, MT-ND4, MT-ND5, MT-CO2, MT-ATP6
Column: jkae101.nxml-Table_2-Unnamed_0

Paper: PMC11491513
